Paper: PMC12162241
Gene lists read by software from the paper's tables and supplementary files (Rummagene). Names were converted to human gene symbols, whatever the organism studied; row order is not kept.

Column: op-21-747.nxml-TABLE_1-Gene_With_PGV
Genes (5): HOXB13 TP53 CHEK2 PALB2 ATM
